Source: Rummagene, which extracts columns of genes from supplementary tables. Genes are given as human symbols even where the study used another organism, and not in the table's order.

Genes (2448): AAAS, AARS1, AARS2, AASDHPPT, ABAT, ABCE1, ABCF1, ABHD10, ABHD11, ABHD14A-ACY1, ABHD14B, ABI1, ABLIM1, ABR, ABRACL, ABRAXAS2, ACAA2, ACAD8, ACAD9, ACADM, ACADS, ACADSB, ACADVL, ACAP1, ACAP2, ACAT1, ACAT2, ACBD3, ACIN1, ACLY, ACO1, ACO2, ACOT13, ACOT2, ACOT9, ACP1, ACSF2, ACSF3, ACSS1, ACTB, ACTC1, ACTG1, ACTL6A, ACTN1, ACTN4, ACTR10, ACTR1A, ACTR1B, ACTR2, ACTR3, ACTR5, ACYP1, ACYP2, ADA, ADA2, ADAR, ADD1, ADD3, ADGRE5, ADH5, ADK, ADNP, ADPGK, ADPRH, ADPRS, ADRM1, ADSL, ADSS2, AFG3L2, AGFG1, AGK, AGL, AGO1, AGPAT5, AHCY, AHCYL1, AHNAK, AHSA1, AIDA, AIFM1, AIMP1, AIMP2, AIP, AK1, AK2, AK3, AKAP12, AKAP13, AKAP8, AKAP8L, AKAP9, AKR1A1, AKR1B1, AKR7A2, AKT2, ALAD, ALDH16A1, ALDH18A1, ALDH1B1, ALDH2, ALDH4A1, ALDH5A1, ALDH6A1, ALDH9A1, ALDOA, ALDOC, ALOX5, ALOX5AP, ALYREF, AMDHD2, AMPD3, ANGEL2, ANKFY1, ANKRD13A, ANKRD44, ANP32A, ANP32B, ANP32E, ANXA1, ANXA11, ANXA2, ANXA4, ANXA5, ANXA7, AP1B1, AP1G1, AP1G2, AP1M1, AP2A1, AP2A2, AP2B1, AP3B1, AP3M1, APAF1, APBB1IP, APEH, APEX1, API5, APMAP, APOBEC3C, APOBEC3G, APOO, APPL1, APRT, AQR, ARAP1, ARB2A, ARCN1, ARF1, ARF4, ARF6, ARFGAP2, ARFGEF2, ARFIP1, ARGLU1, ARHGAP1, ARHGAP17, ARHGAP24, ARHGAP25, ARHGAP4, ARHGAP45, ARHGDIA, ARHGDIB, ARHGEF1, ARHGEF2, ARHGEF7, ARID1A, ARID1B, ARL1, ARL3, ARL6IP5, ARL8B, ARPC1B, ARPC2, ARPC3, ARPC4, ARPC5, ARPC5L, ASAH1, ASH2L, ASL, ASMTL, ASNS, ATAD3A, ATF7IP, ATIC, ATL3, ATM, ATOX1, ATP1A1, ATP2A3, ATP2B4, ATP5F1A, ATP5F1B, ATP5F1C, ATP5F1D, ATP5IF1, ATP5ME, ATP5MF, ATP5MG, ATP5PB, ATP5PD, ATP5PF, ATP5PO, ATP6V0D1, ATP6V1A, ATP6V1B2, ATP6V1C1, ATP6V1E1, ATP6V1G1, ATP6V1H, ATPAF2, ATRX, ATXN10, ATXN2L, B2M, BABAM1, BABAM2, BACC1, BAG1, BAG2, BAG5, BAG6, BANF1, BANP, BASP1, BAX, BCAP31, BCAS2, BCAT1, BCAT2, BCCIP, BCKDHB, BCL2L13, BCLAF1, BDH1, BDH2, BIN1, BIN2, BKGD, BLMH, BLNK, BLOC1S1, BLOC1S6, BLVRA, BLVRB, BMS1, BOLA2, BOLA3, BOP1, BORCS5, BPNT1, BRCC3, BRD4, BRD8, BRK1, BROX, BTAF1, BTF3, BTF3L4, BTK, BUB3, BUD31, BYSL, BZW1, C11orf68, C1QBP, C8orf82, CAB39, CACYBP, CAD, CALM3, CALR, CALU, CAMK2D, CAND1, CANX, CAP1, CAPG, CAPN1, CAPN2, CAPNS1, CAPRIN1, CAPZA1, CAPZA2, CARHSP1, CARM1, CARS1, CASP1, CASP8, CAT, CBFB, CBR1, CBR4, CBX1, CBX3, CBX5, CCAR1, CCAR2, CCDC22, CCDC6, CCDC88A, CCNK, CCS, CCT2, CCT3, CCT4, CCT5, CCT6A, CCT7, CCT8, CD180, CD2AP, CD2BP2, CD37, CD44, CD47, CD74, CDC37, CDC40, CDC42, CDC5L, CDC73, CDK11A, CDK14, CDK5, CDK5RAP3, CDKN1B, CDKN2AIP, CDV3, CELF1, CELF2, CEP120, CERT1, CETN2, CETN3, CFL1, CGGBP1, CHAMP1, CHCHD2, CHCHD3, CHD4, CHDH, CHERP, CHMP1A, CHMP1B, CHMP4B, CHMP7, CHORDC1, CHTOP, CIAO1, CIAPIN1, CIRBP, CISD1, CKAP4, CLIC1, CLIC4, CLINT1, CLNS1A, CLPP, CLTA, CLTB, CLTC, CLYBL, CMAS, CMPK1, CMTR1, CNDP2, CNN2, CNOT1, CNOT2, CNOT6L, CNOT9, CNP, CNPY3, CNST, COASY, COMMD10, COMMD2, COMMD3-BMI1, COMMD9, COMT, COPA, COPB1, COPB2, COPE, COPG1, COPG2, COPS2, COPS3, COPS4, COPS5, COPS6, COPS7B, COPS8, COPZ1, COQ5, COQ6, COQ7, COQ8A, COQ9, CORO1A, CORO1B, CORO1C, CORO7-PAM16, COTL1, COX4I1, COX5A, COX5B, COX6B1, COX7A2, COX7A2L, COX7C, COXFA4, CPNE1, CPNE3, CPOX, CPPED1, CPSF1, CPSF2, CPSF3, CPSF4, CPSF6, CPSF7, CPT1A, CPT2, CRAT, CREB1, CRIP1, CRKL, CRLF3, CROCC, CRTC2, CRYM, CRYZ, CRYZL1, CS, CSDE1, CSE1L, CSK, CSNK2A1, CSNK2A2, CSNK2B, CSRP1, CSTB, CSTF1, CSTF2, CSTF2T, CSTF3, CTBP1, CTDP1, CTNNBL1, CTPS1, CTPS2, CTR9, CTSC, CTSD, CTSH, CTSS, CTSZ, CUL2, CUL3, CUL4B, CUL5, CUTA, CUTC, CUX1, CWC15, CWC22, CWF19L1, CXXC1, CYB5B, CYB5R3, CYBB, CYC1, CYCS, CYFIP2, CYP20A1, CYRIB, CZIB, DAP3, DARS1, DARS2, DAXX, DAZAP1, DBI, DBNL, DBT, DCAF1, DCAF7, DCK, DCP1A, DCPS, DCTD, DCTN1, DCTN2, DCTN3, DCUN1D1, DCUN1D5, DCXR, DDAH2, DDB1, DDI2, DDOST, DDT, DDX1, DDX17, DDX19B, DDX21, DDX23, DDX24, DDX27, DDX39A, DDX39B, DDX3X, DDX41, DDX42, DDX46, DDX5, DDX6, DECR1, DEF6, DEK, DERA, DFFA, DGKA, DGLUCY, DGUOK, DHRS4, DHTKD1, DHX15, DHX38, DHX9, DIABLO, DIAPH1, DKC1, DLAT, DLD, DLGAP4, DLST, DNAJA1, DNAJA2, DNAJA3, DNAJB1, DNAJB11, DNAJB2, DNAJC10, DNAJC13, DNAJC7, DNAJC8, DNAJC9, DNM1L, DNM2, DNMBP, DNPEP, DNPH1, DNTTIP2, DOCK10, DOCK11, DOCK2, DOCK8, DOP1B, DPF2, DPM1, DPP3, DPP7, DPP9, DPY30, DPYSL2, DR1, DRAP1, DSN1, DSTN, DTD1, DTNBP1, DTYMK, DUSP12, DUT, DYNC1H1, DYNC1I2, DYNC1LI1, DYNLL1, DYNLL2, DYNLRB1, EARS2, ECH1, ECHDC1, ECHS1, ECI1, ECI2, ECPAS, EDC4, EEA1, EEF1A1, EEF1B2, EEF1D, EEF1E1, EEF1G, EEF2, EFHD2, EFL1, EFTUD2, EGLN3, EHD1, EHD3, EHD4, EIF1, EIF1AX, EIF1B, EIF2AK2, EIF2B3, EIF2S1, EIF2S2, EIF2S3, EIF3A, EIF3B, EIF3C, EIF3D, EIF3E, EIF3F, EIF3G, EIF3H, EIF3I, EIF3J, EIF3K, EIF3L, EIF3M, EIF4A1, EIF4A2, EIF4A3, EIF4B, EIF4E, EIF4ENIF1, EIF4G1, EIF4G2, EIF4H, EIF5, EIF5A, EIF5B, EIF6, ELAC2, ELAVL1, ELF1, ELMO1, ELOB, ELOC, EMD, EMG1, EML2, EML4, ENGASE, ENO1, ENO2, ENOPH1, ENSA, EPB41, EPM2AIP1, EPN1, EPRS1, EPS15, EPS15L1, ERAP1, ERAP2, ERBIN, ERH, ERLIN2, ERO1A, ERP29, ERP44, ESD, ESR1, ESYT1, ETF1, ETFA, ETFB, ETHE1, ETV6, EVL, EWSR1, EXOC2, EXOC5, EXOC7, EXOSC2, EXOSC4, EXOSC6, EXOSC7, EXOSC8, EXOSC9, EZR, F13A1, FABP5, FAF2, FAHD1, FAHD2A, FAM107B, FAM114A2, FAM120A, FAM50A, FARSA, FARSB, FASN, FBL, FBP1, FCHO1, FCRLA, FCSK, FDPS, FDXR, FECH, FEN1, FERMT3, FGD2, FGD3, FGFR1OP2, FH, FIP1L1, FIS1, FKBP15, FKBP1A, FKBP2, FKBP3, FKBP4, FKBP5, FLAD1, FLI1, FLII, FLNA, FLNB, FLOT1, FLOT2, FN3KRP, FNBP1, FNBP4, FNTA, FOXK1, FOXO1, FOXP1, FTO, FUBP1, FUBP3, FUS, FXN, G3BP1, G3BP2, G6PD, GAA, GABPB1, GAK, GALK1, GALK2, GALT, GANAB, GAPDH, GAR1, GARS1, GART, GATAD2A, GATAD2B, GATD1, GATD3, GATM, GBE1, GBF1, GBP2, GCA, GCDH, GCFC2, GCLC, GCN1, GDI1, GDI2, GET3, GFM1, GFPT1, GFUS, GGA1, GGA2, GGACT, GGCT, GID8, GIGYF2, GIT1, GIT2, GLO1, GLOD4, GLRX3, GLS, GLTP, GLUD1, GLYR1, GMDS, GMEB1, GMFB, GMFG, GMIP, GMPPA, GMPPB, GMPR2, GMPS, GNA13, GNAI2, GNAI3, GNAO1, GNB1, GNB2, GNL1, GNL3, GNPDA1, GOLGA3, GOLPH3, GORASP2, GOT1, GOT2, GPATCH8, GPD1L, GPD2, GPI, GPKOW, GPS1, GPX1, GPX4, GRAP, GRAP2, GRB2, GRHPR, GRIPAP1, GRK2, GRPEL1, GRSF1, GRWD1, GSDMD, GSDME, GSN, GSPT1, GSPT2, GSR, GSS, GSTK1, GSTM1, GSTO1, GSTP1, GSTT1, GSTZ1, GTF2A1, GTF2B, GTF2F1, GTF2F2, GTF2I, GTF3C4, GUK1, GZMA, GZMH, H1-10, H1-2, H1-4, H1-5, H2AC14, H2AC18, H2AC21, H2AC6, H2AX, H2AZ2, H2BC11, H2BC12, H3-3B, H3-7, H3C13, H6PD, HACD3, HADH, HADHA, HADHB, HAGH, HARS1, HAT1, HBA1, HCFC1, HCLS1, HDAC1, HDAC2, HDAC6, HDAC7, HDDC2, HDDC3, HDGF, HDGFL2, HDHD2, HDHD3, HDHD5, HEATR1, HEATR5B, HEBP2, HERC4, HEXA, HEXB, HGS, HIBADH, HIBCH, HIKESHI, HINT1, HINT2, HK1, HLA-A, HLA-C, HLA-DMA, HLA-DPA1, HLA-DPB1, HLA-DQA1, HLA-DQB1, HLA-DRA, HLA-DRB3, HLA-DRB5, HLA-G, HMBS, HMGA1, HMGB1, HMGB2, HMGCL, HMGN2, HMOX1, HMOX2, HNRNPA0, HNRNPA1, HNRNPA2B1, HNRNPA3, HNRNPAB, HNRNPC, HNRNPF, HNRNPH1, HNRNPH2, HNRNPH3, HNRNPK, HNRNPL, HNRNPLL, HNRNPM, HNRNPR, HNRNPU, HNRNPUL1, HNRNPUL2, HP1BP3, HPCAL1, HPRT1, HSD17B10, HSD17B12, HSD17B4, HSD17B8, HSDL2, HSP90AA1, HSP90AB1, HSP90B1, HSPA1B, HSPA4, HSPA5, HSPA6, HSPA8, HSPA9, HSPB1, HSPBP1, HSPD1, HSPE1, HSPH1, HTATSF1, HTRA2, HTT, HUWE1, HVCN1, HYOU1, IAH1, IARS1, IARS2, IBA57, ICAM3, IDE, IDH1, IDH2, IDH3A, IDH3B, IDH3G, IDNK, IFI16, IFI30, IFI35, IGBP1, IGLL5, IK, IKZF1, IKZF3, IL16, ILF2, ILF3, ILK, ILKAP, IMMT, IMPA1, IMPDH2, INIP, INPP5D, INPP5F, INTS1, INTS11, INTS13, INTS14, INTS2, INTS3, INTS5, INTS9, IPO11, IPO4, IPO5, IPO7, IPO8, IQGAP1, IRAG2, IRAK4, IRF2, IRF2BP1, IRF3, IRF4, IRF5, IRF8, ISCA2, ISG15, ISG20, ISOC1, ISOC2, IST1, ISY1, ITGAL, ITPA, ITPR1, ITSN2, IVD, JUND, KARS1, KCNAB2, KCTD12, KDM1A, KDM3B, KDM4B, KGD4, KHDRBS1, KHSRP, KIF2A, KIF5B, KLC1, KLHL14, KPNA3, KPNA4, KPNA6, KPNB1, KTN1, KYAT1, KYAT3, KYNU, LACTB, LACTB2, LAGE3, LAMP1, LAMP2, LAMTOR1, LAMTOR2, LAMTOR3, LAMTOR5, LANCL1, LANCL2, LAP3, LARP1, LARS1, LAS1L, LASP1, LBR, LCK, LCP1, LDHA, LDHB, LEF1, LEO1, LETM1, LGALS1, LGALS3, LGALS9, LHPP, LIMD2, LIPA, LMAN2, LMNA, LMNB1, LMNB2, LNPEP, LOC102724159, LONP1, LPXN, LRBA, LRCH4, LRPPRC, LRRC47, LRRFIP1, LSM1, LSM14A, LSM2, LSM3, LSM4, LSM5, LSM6, LSM7, LSM8, LSP1, LTA4H, LUC7L2, LUC7L3, LYN, LYPLA1, LYPLA2, LYPLAL1, LYZ, M6PR, MACROH2A1, MAD1L1, MAGOH, MAGOHB, MAIP1, MAN2B1, MANF, MAP1S, MAP2K1, MAP2K2, MAP2K3, MAP2K4, MAP4, MAP4K1, MAPK1, MAPK14, MAPK3, MAPRE1, MAPRE2, MARCKS, MAT2A, MAT2B, MATR3, MAVS, MBD2, MBNL1, MCCC1, MCCC2, MCM2, MCM3, MCM4, MCM6, MCM7, MCTS1, MDH1, MDH2, ME2, MED1, MED24, MEF2C, MEMO1, MESD, METAP1, METAP2, METTL3, MFAP1, MGMT, MGST3, MICAL1, MICOS13, MIER1, MIF, MIOS, MIX23, MLEC, MLYCD, MMAB, MMS19, MMUT, MNDA, MOB1A, MOGS, MORC3, MPHOSPH10, MPHOSPH6, MPI, MPO, MPST, MPV17, MRE11, MRGBP, MRI1, MRPL15, MRPL17, MRPL28, MRPL38, MRPL39, MRPL44, MRPL46, MRPL47, MRPL50, MRPL53, MRPS2, MRPS22, MRPS25, MRPS30, MRPS35, MRPS6, MRPS9, MRTO4, MSH2, MSH6, MSI2, MSN, MT-ATP8, MT-CO2, MTA1, MTA2, MTAP, MTDH, MTHFD1, MTHFD2, MTOR, MTPN, MTREX, MTSS1, MTX1, MTX2, MVP, MX1, MX2, MYCBP, MYDGF, MYEF2, MYG1, MYH9, MYL12A, MYL6, MYO18A, MYO1G, MYO5A, MZB1, NAA10, NAA15, NAA50, NAAA, NACA, NADSYN1, NAE1, NAGK, NAMPT, NANS, NAP1L1, NAP1L4, NAPA, NAPRT, NARS1, NARS2, NASP, NAXE, NBAS, NBN, NCBP1, NCBP2, NCBP3, NCF1, NCF2, NCK1, NCKAP1L, NCOA5, NCOR1, NDRG1, NDRG3, NDUFA10, NDUFA11, NDUFA12, NDUFA13, NDUFA2, NDUFA3, NDUFA5, NDUFA6, NDUFA7, NDUFA8, NDUFA9, NDUFAB1, NDUFAF2, NDUFAF4, NDUFB10, NDUFB3, NDUFB4, NDUFB8, NDUFB9, NDUFC2, NDUFS1, NDUFS2, NDUFS3, NDUFS5, NDUFS6, NDUFS8, NDUFV1, NDUFV2, NECAP2, NEDD8, NEDD8-MDP1, NEK9, NELFB, NELFCD, NELFE, NET1, NFATC1, NFATC2, NFKB1, NFKB2, NFS1, NFYC, NGLY1, NHERF1, NHLRC2, NIF3L1, NIP7, NIPSNAP1, NIPSNAP2, NISCH, NIT1, NIT2, NLE1, NLN, NME1, NME1-NME2, NME3, NMNAT1, NMT1, NNT, NOL11, NOL6, NOLC1, NOMO3, NONO, NOP10, NOP56, NOP58, NOP9, NOSIP, NPEPPS, NPLOC4, NPM1, NRBP1, NRF1, NSF, NSFL1C, NSMCE3, NSMCE4A, NSUN2, NSUN5, NT5C, NT5C2, NT5C3A, NT5DC1, NTPCR, NUBP2, NUCB1, NUCKS1, NUCLEOLIN, NUDC, NUDCD1, NUDCD2, NUDCD3, NUDT16L1, NUDT21, NUDT5, NUMA1, NUP107, NUP133, NUP153, NUP155, NUP160, NUP188, NUP205, NUP210, NUP214, NUP35, NUP37, NUP43, NUP50, NUP54, NUP58, NUP62, NUP85, NUP88, NUP93, NUP98, NUTF2, OARD1, OAS2, OCIAD1, OGA, OGDH, OGFR, OGT, OLA1, OPA1, ORC2, ORC3, OSBP, OSBPL10, OSBPL9, OSGEP, OSTF1, OTUB1, OXCT1, OXSM, OXSR1, P4HB, PA2G4, PAAF1, PABPC1, PABPN1, PACS1, PACSIN2, PAF1, PAFAH1B1, PAFAH1B2, PAFAH1B3, PAICS, PAK2, PALM2AKAP2, PANK2, PANK4, PAPSS1, PARK7, PARN, PARP1, PARP14, PARP4, PARVG, PAX5, PAXX, PBDC1, PCBP1, PCBP2, PCCA, PCCB, PCIF1, PCK2, PCMT1, PCNA, PCNP, PCYOX1, PCYT1A, PCYT2, PDAP1, PDCD10, PDCD4, PDCD5, PDCD6, PDCD6IP, PDCL3, PDE12, PDHA1, PDHB, PDHX, PDIA4, PDIA6, PDK3, PDLIM1, PDLIM2, PDP1, PDPR, PDS5A, PDS5B, PDXK, PEA15, PEBP1, PEF1, PELP1, PEPD, PES1, PFAS, PFDN1, PFDN2, PFDN5, PFDN6, PFKL, PFKM, PFKP, PFN1, PGAM1, PGD, PGK1, PGLS, PGM1, PGM2, PGM3, PGRMC2, PHB1, PHB2, PHC3, PHF5A, PHPT1, PICALM, PIK3AP1, PIK3C3, PIK3CD, PIK3R1, PIK3R4, PIN1, PIP4K2A, PIP4K2C, PITHD1, PITPNB, PITRM1, PKN1, PLAA, PLBD1, PLCG2, PLEC, PLEK, PLEKHA2, PLEKHF2, PLEKHO2, PLIN3, PLPBP, PLRG1, PMF1, PML, PMM2, PMPCA, PMPCB, PNKP, PNN, PNP, PNPO, PNPT1, POFUT1, POGZ, POLDIP2, POLDIP3, POLR1C, POLR2A, POLR2B, POLR2C, POLR2D, POLR2E, POLR2G, POLR2H, POLR2I, POLR2L, POU2F1, POU2F2, PPA1, PPA2, PPCS, PPHLN1, PPIA, PPIB, PPID, PPIH, PPIL1, PPIL2, PPIL3, PPM1F, PPM1G, PPME1, PPP1CA, PPP1CB, PPP1R10, PPP1R12A, PPP1R14B, PPP1R18, PPP1R2, PPP1R7, PPP1R8, PPP2CA, PPP2R1A, PPP2R2A, PPP2R5C, PPP3CA, PPP3CC, PPP3R1, PPP4R3A, PPP6C, PPP6R1, PPP6R3, PPT1, PPTC7, PPWD1, PQBP1, PRAG1, PRCP, PRDX1, PRDX2, PRDX3, PRDX4, PRDX5, PRDX6, PREP, PREX1, PRKAA1, PRKACA, PRKAG1, PRKAR1A, PRKAR2A, PRKCB, PRKCSH, PRKDC, PRKRA, PRMT1, PRMT5, PRP4K, PRPF19, PRPF31, PRPF38A, PRPF38B, PRPF4, PRPF40A, PRPF6, PRPF8, PRPS1, PRPS2, PRPSAP2, PRRC1, PSAP, PSIP1, PSMA1, PSMA2, PSMA3, PSMA4, PSMA5, PSMA6, PSMA7, PSMB1, PSMB10, PSMB2, PSMB3, PSMB4, PSMB6, PSMB7, PSMB8, PSMB9, PSMC1, PSMC2, PSMC3, PSMC4, PSMC5, PSMC6, PSMD1, PSMD10, PSMD11, PSMD12, PSMD13, PSMD14, PSMD2, PSMD3, PSMD4, PSMD5, PSMD6, PSMD7, PSMD8, PSMD9, PSME1, PSME2, PSME3, PSMF1, PSPC1, PTBP1, PTBP3, PTCD3, PTER, PTGES2, PTGES3, PTGR2, PTK2B, PTMA, PTMS, PTPA, PTPN1, PTPN11, PTPN12, PTPN2, PTPN23, PTPN6, PTPRC, PTPRCAP, PTRHD1, PUDP, PUF60, PURA, PUS1, PWP1, PYCARD, PYCR2, PYCR3, PYGB, QARS1, QDPR, QKI, QNG1, QRICH1, QTRT1, RAB10, RAB11B, RAB14, RAB1A, RAB1B, RAB21, RAB2A, RAB3GAP1, RAB3GAP2, RAB4B, RAB5C, RAB6A, RAB7A, RABEP1, RABEP2, RABGAP1L, RABGEF1, RABL6, RAC1, RAC2, RACK1, RAD21, RAD23A, RAD23B, RAD50, RAD9A, RAE1, RALGPS2, RALY, RAN, RANBP1, RANBP10, RANBP2, RANBP3, RANGAP1, RAP1B, RAP1GDS1, RAP2A, RARS1, RASA1, RASGRP2, RASSF2, RAVER1, RBBP4, RBBP5, RBBP7, RBM10, RBM12, RBM12B, RBM14, RBM15, RBM17, RBM19, RBM22, RBM25, RBM26, RBM3, RBM38, RBM39, RBM4, RBM42, RBM5, RBM7, RBM8A, RBMX, RCC1, RCC2, RCN2, RCOR3, RCSD1, RDH13, RDH14, RECQL, REL, RELA, RFC2, RFC4, RFC5, RGS10, RHOA, RIC8A, RIGI, RIN3, RING1, RIPOR2, RMDN1, RNASEH2A, RNASEH2C, RNASET2, RNF113A, RNF2, RNF20, RNF213, RNF40, RNGTT, RNH1, RNMT, RNPEP, RNPS1, RO60, ROCK1, RPA1, RPA2, RPA3, RPAP3, RPE, RPIA, RPL10, RPL10A, RPL11, RPL12, RPL13, RPL13A, RPL14, RPL15, RPL17, RPL18, RPL18A, RPL19, RPL21, RPL22, RPL23, RPL23A, RPL26, RPL27, RPL27A, RPL28, RPL3, RPL30, RPL31, RPL32, RPL34, RPL35A, RPL37, RPL38, RPL4, RPL5, RPL6, RPL7, RPL7A, RPL9, RPLP0, RPLP1, RPLP2, RPN1, RPN2, RPP30, RPRD1B, RPRD2, RPS10, RPS10-NUDT3, RPS11, RPS12, RPS13, RPS14, RPS15, RPS15A, RPS16, RPS18, RPS19, RPS2, RPS20, RPS21, RPS23, RPS24, RPS25, RPS26, RPS27A, RPS27L, RPS28, RPS29, RPS3, RPS3A, RPS4X, RPS5, RPS6, RPS6KA3, RPS7, RPS8, RPS9, RPSA, RPUSD2, RRAGB, RRAGC, RRAS2, RRBP1, RRM2B, RSF1, RSL1D1, RSRC2, RSU1, RTCA, RTCB, RTF1, RTN4IP1, RTRAF, RUFY1, RUNX3, RUVBL1, RUVBL2, S100A10, S100A11, S100A4, S100A6, S100A8, SACM1L, SAE1, SAFB, SAFB2, SAMHD1, SAMM50, SAP18, SAP30BP, SAR1A, SARNP, SARS1, SARS2, SART1, SART3, SASH3, SCAF4, SCAF8, SCFD1, SCFD2, SCLY, SCO1, SCP2, SCRN1, SCRN2, SDCBP, SDF2L1, SDHA, SDHB, SDR39U1, SEC11A, SEC13, SEC16A, SEC22B, SEC23A, SEC23B, SEC23IP, SEC24A, SEC24B, SEC24C, SEC31A, SEC61A1, SEC61B, SEH1L, SELENOF, SELENOH, SEPHS1, SEPHS2, SEPTIN1, SEPTIN11, SEPTIN2, SEPTIN6, SEPTIN7, SEPTIN9, SERBP1, SERPINB1, SERPINB2, SERPINB6, SERPINB8, SERPINB9, SERPINH1, SET, SF1, SF3A1, SF3A2, SF3A3, SF3B1, SF3B2, SF3B3, SF3B4, SF3B5, SF3B6, SFPQ, SFXN1, SFXN3, SGTA, SH3BGRL, SH3BGRL3, SH3BP1, SH3GL1, SH3GLB1, SH3GLB2, SH3KBP1, SHMT2, SHOC2, SIN3A, SIPA1, SKIC2, SKIC3, SKIC8, SKP1, SLC12A6, SLC25A1, SLC25A11, SLC25A12, SLC25A24, SLC25A3, SLC25A5, SLC25A6, SLC3A2, SLC4A1AP, SLFN5, SLIRP, SLTM, SMAP2, SMARCA2, SMARCA5, SMARCAD1, SMARCB1, SMARCC1, SMARCC2, SMARCE1, SMC1A, SMC3, SMC6, SMCHD1, SMNDC1, SMS, SMU1, SNAPIN, SND1, SNRNP200, SNRNP40, SNRNP70, SNRPA, SNRPA1, SNRPB2, SNRPD1, SNRPD2, SNRPD3, SNRPE, SNRPF, SNRPG, SNRPN, SNU13, SNW1, SNX1, SNX18, SNX2, SNX3, SNX5, SNX6, SNX8, SNX9, SOD1, SOD2, SORD, SP140, SPAG7, SPAG9, SPCS3, SPEN, SPN, SPRYD4, SPTAN1, SPTBN1, SPTBN2, SQOR, SQSTM1, SRI, SRM, SRP14, SRP54, SRP68, SRP72, SRP9, SRPK2, SRRM1, SRRM2, SRRT, SRSF1, SRSF10, SRSF11, SRSF2, SRSF3, SRSF4, SRSF5, SRSF6, SRSF7, SRSF9, SSB, SSBP1, SSR1, SSR4, SSRP1, SSU72, ST13, STAG1, STAG2, STAM, STAMBP, STAP1, STAT1, STAT3, STAT5B, STAT6, STIM1, STIP1, STK10, STK24, STK26, STK4, STMN1, STOML2, STRAP, STRBP, STRN, STT3A, STUB1, STX12, STX7, STXBP2, SUB1, SUCLA2, SUCLG1, SUCLG2, SUGT1, SUMF2, SUMO1, SUMO2, SUN2, SUPT16H, SUPT5H, SUPT6H, SWAP70, SYK, SYMPK, SYNCRIP, SYNE2, SYNE3, SYPL1, TAF10, TAF15, TAF5, TAF6, TAGLN2, TALDO1, TAOK3, TAP1, TAPBP, TARDBP, TARS1, TASOR, TBC1D1, TBC1D15, TBC1D17, TBC1D22A, TBC1D5, TBCA, TBCB, TBK1, TBL1XR1, TBL3, TCEA1, TCEAL3, TCERG1, TCL1A, TCOF1, TCP1, TDP1, TERF2IP, TES, TFAM, TFG, TFIP11, THAP11, THAP12, THOC1, THOC2, THOC3, THOC5, THOC6, THOC7, THOP1, THRAP3, THUMPD1, THYN1, TIA1, TIAL1, TIFA, TIMCC, TIMM13, TIMM44, TIMM50, TIMM8A, TIMM9, TIPRL, TKFC, TKT, TLE3, TLN1, TMA16, TMED10, TMED2, TMED9, TMEM109, TMEM43, TMOD3, TMSB10, TMSB4X, TMT1A, TMX1, TNFAIP8, TNIP1, TNPO1, TNPO2, TNPO3, TOLLIP, TOM1, TOMM22, TOMM70, TOP1, TOP2B, TOR1AIP1, TP53BP1, TP53I3, TP53RK, TPD52, TPD52L2, TPI1, TPM3, TPM4, TPP1, TPP2, TPR, TPRKB, TPT1, TRA2A, TRA2B, TRAF2, TRAF3IP3, TRAP1, TRAPPC10, TRAPPC2B, TRAPPC3, TRAPPC4, TRAPPC9, TRIM22, TRIM28, TRIM33, TRIP12, TRIR, TRMT10C, TRMT112, TRMT6, TRMT61A, TRNT1, TRRAP, TSFM, TSG101, TSLIG3B, TSN, TSNAX, TSPO, TSPYL1, TSTD1, TTC1, TTLL12, TUBA1A, TUBA1B, TUBA4A, TUBB, TUBB2A, TUBB4A, TUBB4B, TUBB6, TUBG1, TUBGCP3, TUFM, TWF2, TXN, TXNDC12, TXNDC17, TXNDC5, TXNL1, TXNL4A, TXNRD1, TXNRD2, TYMP, U2AF2, U2SURP, UAP1L1, UBA1, UBA2, UBA3, UBA5, UBA52, UBA6, UBA7, UBAP2L, UBASH3B, UBE2A, UBE2I, UBE2K, UBE2L3, UBE2M, UBE2N, UBE2V1, UBE2V2, UBE2Z, UBE3A, UBL5, UBLCP1, UBQLN1, UBQLN2, UBQLN4, UBR4, UBR5, UBR7, UBTF, UBXN1, UBXN4, UBXN7, UCHL3, UCHL5, UFC1, UFD1, UFL1, UFM1, UGDH, UGGT1, UGP2, UHRF2, UIMC1, UMPS, UNC45A, UPF1, UQCR10, UQCRB, UQCRC1, UQCRC2, UQCRFS1, UQCRQ, URM1, UROD, USO1, USP10, USP11, USP14, USP15, USP24, USP39, USP4, USP47, USP5, USP7, USP8, USP9X, UTP4, VAC14, VAMP2, VAMP8, VAPA, VAPB, VARS1, VASP, VAT1, VAV2, VBP1, VCL, VCP, VDAC1, VDAC2, VDAC3, VIM, VIRMA, VPS11, VPS13C, VPS16, VPS18, VPS25, VPS26A, VPS26C, VPS29, VPS33A, VPS35, VPS35L, VPS45, VPS4A, VPS4B, VRK1, VTA1, VWA8, WAPL, WARS1, WAS, WASF2, WASHC2A, WASHC3, WASHC4, WASHC5, WBP11, WBP2, WDFY1, WDFY4, WDR1, WDR12, WDR18, WDR33, WDR36, WDR43, WDR44, WDR5, WDR74, WDR75, WDR77, WDR81, WDR82, WDR91, WIPF1, WRNIP1, WTAP, XAB2, XPNPEP1, XPO1, XPO4, XPO5, XPO7, XPOT, XRCC1, XRCC5, XRCC6, XRN2, YARS1, YARS2, YBX1, YEATS4, YLPM1, YTHDC1, YWHAB, YWHAE, YWHAG, YWHAH, YWHAQ, YWHAZ, YY1, ZAP70, ZC3H14, ZC3H18, ZC3H4, ZC3HAV1, ZCCHC8, ZHX2, ZMYND8, ZNF143, ZNF207, ZNF326, ZRANB2, ZYX
Column: BLOOD_BLD-2022-017839-mmc2.xlsx-DMSOvsODN_volcano-Gene_Name
Caption: Supplemental Table 2

Paper: PMC10646824 (part 4 of 5)
